Paper: PMC10336106 (part 1 of 2)
Source: Rummagene, which extracts columns of genes from supplementary tables. Genes are given as human symbols even where the study used another organism, and not in the table's order.

Column: 41467_2023_39642_MOESM4_ESM.xlsx-aggregates-Supplementary_Data_for_Supplementary_Fig_3b_6d_NDUFA11_KO_vs_WT
Caption: of commonly occurring contaminants included in MaxQuant protein groups were removed. LFQ intensities were log**2**  Supplementary Data 2
Genes (2334): AAK1, AAR2, AARS1, AARS2, AASDHPPT, AASS, AATF, ABCD3, ABCE1, ABCF1, ABCF2, ABHD10, ABI1, ABI2, ABRAXAS2, ACACA, ACAD11, ACAD9, ACADM, ACAT1, ACAT2, ACBD3, ACIN1, ACLY, ACO2, ACOT9, ACOX3, ACP1, ACTG1, ACTL6A, ACTN1, ACTN4, ACTR10, ACTR1A, ACTR1B, ACTR2, ACTR3, ADAR, ADD1, ADNP, ADRM1, ADSL, ADSS2, AFDN, AFF4, AFG2A, AFG2B, AFG3L2, AGL, AGO1, AGO2, AGO3, AGPS, AHCTF1, AHCY, AIFM1, AIMP1, AIMP2, AIRIM, AK2, AKAP1, AKAP11, AKAP17A, AKAP8, AKAP8L, AKAP9, ALDH16A1, ALDH18A1, ALDH1B1, ALDH2, ALDH3A2, ALDH5A1, ALDH6A1, ALDH7A1, ALDH9A1, ALDOA, ALKBH2, ALKBH5, ALYREF, AMOT, ANAPC1, ANAPC4, ANAPC5, ANAPC7, ANK3, ANKHD1, ANKRD17, ANKRD28, ANP32A, ANXA5, ANXA6, AP1B1, AP1G1, AP1M1, AP2A1, AP2A2, AP2B1, AP2M1, AP2S1, AP3B1, AP3D1, AP3M1, AP3S1, APEX1, API5, APMAP, APOBEC3C, AQR, ARCN1, ARF4, ARHGAP19, ARHGDIA, ARHGEF2, ARHGEF7, ARID1A, ARID1B, ARID2, ARL1, ARMC8, ARPC1A, ARPC1B, ARPC2, ARPC3, ARPC4, ARPC5L, ASCC1, ASCC2, ASCC3, ASF1B, ASH2L, ASNS, ASPH, ASPM, ATAD1, ATAD3A, ATAD3B, ATP1A1, ATP1B3, ATP2A2, ATP5F1A, ATP5F1B, ATP5F1C, ATP5F1D, ATP5MG, ATP5PB, ATP5PD, ATP5PF, ATP5PO, ATP6V0A1, ATP6V0D1, ATP6V1A, ATP6V1B2, ATP6V1C1, ATP6V1E1, ATP6V1F, ATP6V1G1, ATP6V1H, ATR, ATRX, ATXN10, ATXN2, ATXN2L, AVEN, BABAM1, BACC1, BAG2, BAG5, BAG6, BANF1, BAP1, BAZ1A, BAZ1B, BAZ2A, BBX, BCAP31, BCAS2, BCKDHA, BCKDHB, BCLAF1, BCS1L, BICD2, BIRC6, BLM, BLMH, BMI1, BMS1, BOD1L1, BOP1, BPTF, BRCC3, BRD2, BRD7, BRD9, BRIX1, BSG, BTF3, BTF3L4, BUB3, BUD13, BUD23, BUD31, BYSL, C11orf98, C17orf75, C1D, C1QBP, C1orf35, C6orf120, C8orf33, C9orf78, CAAP1, CACTIN, CACYBP, CAD, CALR, CALU, CAMK2D, CAND1, CANX, CAP1, CAPN2, CAPNS1, CAPRIN1, CAPZA1, CAPZA2, CAPZB, CARM1, CARS1, CARS2, CASC3, CAT, CBS, CBX2, CBX3, CBX5, CBX8, CCAR1, CCAR2, CCDC124, CCDC137, CCDC77, CCDC8, CCDC86, CCDC93, CCDC97, CCNK, CCNT1, CCT2, CCT3, CCT4, CCT5, CCT6A, CCT7, CCT8, CD2AP, CD2BP2, CDC16, CDC20, CDC23, CDC27, CDC37, CDC40, CDC42, CDC42BPA, CDC42BPB, CDC5L, CDC73, CDK1, CDK12, CDK13, CDK2, CDK4, CDK5RAP2, CDK9, CDKN2AIP, CEBPZ, CELF1, CEP131, CEP170, CEP290, CEP43, CEP78, CEP97, CETN2, CFAP20, CFL1, CFL2, CGGBP1, CHAF1B, CHAMP1, CHCHD3, CHD1, CHD1L, CHD3, CHD4, CHERP, CHID1, CHLSN, CHORDC1, CHRAC1, CHTOP, CIAO1, CIAO2B, CINP, CIRBP, CKAP2, CKAP2L, CKAP4, CKAP5, CKB, CKMT1A, CLASP2, CLIC1, CLINT1, CLNS1A, CLPB, CLPP, CLPX, CLTA, CLTB, CLTC, CLUH, CMAS, CMPK1, CMSS1, CMTR1, CNBP, CNDP2, CNN3, CNOT1, CNOT10, CNOT11, CNOT12, CNOT2, CNOT3, CNOT7, CNOT9, CNP, COIL, COLGALT1, COMMD1, COMMD10, COMMD2, COMMD3, COMMD4, COMMD9, COMT, COPA, COPB1, COPB2, COPE, COPG1, COPG2, COPS2, COPS3, COPS4, COPS5, COPS6, COPS7A, COPS7B, COPS8, COPS9, COPZ1, CORO1B, CORO1C, COX4I1, COX5A, COX5B, CPNE1, CPNE3, CPSF1, CPSF2, CPSF3, CPSF4, CPSF6, CPSF7, CPVL, CRCP, CRKL, CRNKL1, CRTAP, CS, CSDE1, CSE1L, CSNK1E, CSNK2A2, CSNK2B, CSRP2, CSTF1, CSTF2, CSTF3, CTBP1, CTBP2, CTCF, CTH, CTNNA1, CTNNB1, CTNNBL1, CTNND1, CTPS1, CTSD, CTTN, CUL1, CUL2, CUL3, CUL4B, CUL5, CUX1, CWC15, CWC22, CWC27, CWF19L1, CYB5R3, CYC1, CYCS, CYFIP1, CYFIP2, DAD1, DAP3, DARS1, DARS2, DAXX, DAZAP1, DBN1, DBR1, DBT, DCAF1, DCAF13, DCAF7, DCP1A, DCTN1, DCTN2, DCTN3, DCTN4, DCTN5, DCTN6, DDB1, DDOST, DDX1, DDX10, DDX17, DDX18, DDX20, DDX21, DDX23, DDX24, DDX27, DDX28, DDX31, DDX39A, DDX39B, DDX41, DDX46, DDX47, DDX49, DDX5, DDX50, DDX51, DDX52, DDX54, DDX55, DDX56, DDX6, DEK, DENR, DEPDC1, DERA, DGCR8, DHCR24, DHX15, DHX16, DHX29, DHX30, DHX33, DHX36, DHX37, DHX38, DHX40, DHX57, DHX8, DHX9, DIABLO, DIAPH1, DIAPH3, DICER1, DIDO1, DIMT1, DIS3, DIS3L, DKC1, DLAT, DLD, DLST, DMAP1, DNAAF10, DNAJA1, DNAJA2, DNAJA3, DNAJB1, DNAJB11, DNAJB6, DNAJC10, DNAJC11, DNAJC13, DNAJC16, DNAJC17, DNAJC2, DNAJC21, DNAJC7, DNAJC8, DNAJC9, DNM1L, DNM2, DNMT1, DNTTIP1, DOCK1, DOCK7, DPCD, DPF2, DPY30, DPYSL2, DPYSL5, DR1, DRAP1, DRG1, DROSHA, DSG2, DSP, DUS1L, DYNC1H1, DYNC1I2, DYNC1LI1, DYNC1LI2, DYNC2H1, DYNLL1, DYNLL2, DYNLRB1, DYNLT1, EBNA1BP2, ECD, ECH1, ECHS1, ECI2, ECPAS, ECT2, EDC3, EDC4, EDF1, EED, EEF1A2, EEF1B2, EEF1D, EEF1E1, EEF1G, EEF2, EEFSEC, EFHD2, EFTUD2, EHD1, EHMT1, EHMT2, EIF1, EIF1B, EIF2A, EIF2AK2, EIF2B1, EIF2B2, EIF2B3, EIF2B4, EIF2B5, EIF2D, EIF2S1, EIF2S2, EIF3A, EIF3B, EIF3D, EIF3E, EIF3F, EIF3G, EIF3H, EIF3I, EIF3J, EIF3K, EIF3L, EIF3M, EIF4A1, EIF4A3, EIF4B, EIF4E, EIF4E2, EIF4G1, EIF4G2, EIF4G3, EIF4H, EIF5, EIF5B, EIF6, ELAC2, ELAVL1, ELOA, ELOB, ELOC, ELP1, ELP3, ELP4, EMC1, EMC2, EMC3, EMC4, EMC7, EMC8, EMD, EMG1, EML4, ENAH, ENO1, ENTR1, EP400, EPB41, EPB41L2, EPB41L5, EPRS1, ERAL1, ERBIN, ERCC1, ERCC3, ERCC4, ERCC6, ERH, ERLIN1, ERLIN2, ERO1A, ERP44, ESD, ESF1, ESS2, ESYT1, ESYT2, ETF1, ETFA, EWSR1, EXOC1, EXOC2, EXOC3, EXOC4, EXOC7, EXOSC1, EXOSC10, EXOSC2, EXOSC3, EXOSC4, EXOSC5, EXOSC6, EXOSC7, EXOSC8, EXOSC9, EZR, FAF2, FAM120A, FAM91A1, FANCD2, FANCI, FAR1, FARP1, FARSA, FARSB, FASN, FASTKD2, FAT3, FAU, FBL, FBRS, FBXW11, FEN1, FERMT2, FH, FHL1, FHOD1, FIP1L1, FIS1, FKBP3, FKBP4, FKBP8, FLII, FLNA, FLNB, FLNC, FLOT1, FLOT2, FMR1, FNBP4, FOXRED2, FRYL, FTO, FTSJ1, FTSJ3, FUBP1, FUBP3, FUS, FXR1, FXR2, FYTTD1, G3BP1, G3BP2, G6PD, GADD45GIP1, GAK, GANAB, GAPDH, GAPVD1, GAR1, GART, GATAD2A, GATAD2B, GBF1, GCFC2, GCN1, GDI1, GDI2, GEMIN2, GEMIN4, GEMIN5, GEMIN6, GEMIN7, GEMIN8, GET3, GET4, GFPT1, GID8, GIGYF2, GINS4, GIT1, GIT2, GLB1, GLG1, GLIPR2, GLO1, GLRX3, GLS, GLUL, GLYR1, GMPPA, GMPR2, GMPS, GNAI2, GNAS, GNB1, GNB2, GNG12, GNL2, GNL3, GNL3L, GNPAT, GNPDA1, GOLGA2, GOLGA3, GPATCH4, GPD2, GPHN, GPI, GPKOW, GPN1, GPRASP2, GPS1, GRB2, GRHPR, GRPEL1, GRSF1, GRWD1, GSK3B, GSPT1, GSTM3, GSTP1, GTF2E2, GTF2F1, GTF2H1, GTF2H3, GTF2I, GTF3C1, GTF3C2, GTF3C3, GTF3C4, GTF3C5, GTPBP1, GTPBP10, GTPBP4, GYG1, GYS1, H1-0, H1-10, H1-4, H3-3A, H3C15, H4C1, HACD3, HADH, HADHA, HADHB, HARS1, HASPIN, HAT1, HAUS3, HAUS8, HAX1, HBS1L, HCFC1, HDAC1, HDAC2, HDGFL2, HDLBP, HEATR1, HEATR3, HEATR5A, HECTD1, HECTD3, HECTD4, HELLS, HERC2, HERC5, HEXIM1, HGH1, HIP1, HJURP, HK1, HK2, HLTF, HMGA1, HMGA2, HMGB1, HMGB2, HMGB3, HMGN1, HMOX1, HNRNPA0, HNRNPA2B1, HNRNPA3, HNRNPAB, HNRNPD, HNRNPDL, HNRNPF, HNRNPH1, HNRNPH2, HNRNPH3, HNRNPK, HNRNPL, HNRNPLL, HNRNPM, HNRNPR, HNRNPU, HNRNPUL1, HNRNPUL2, HOXA5, HP1BP3, HPRT1, HSD17B10, HSD17B4, HSP90AA1, HSP90AB1, HSP90B1, HSPA14, HSPA1L, HSPA4, HSPA4L, HSPA5, HSPA8, HSPA9, HSPB1, HSPD1, HSPE1, HSPH1, HTATSF1, HTRA2, HTT, HUWE1, HYOU1, IARS1, IARS2, IDE, IDH1, IDH2, IDH3A, IDH3G, IFT46, IFT54, IFT74, IGF2BP1, IGF2BP2, IGF2BP3, IGF2R, IGHMBP2, IK, ILF2, ILF3, IMMT, IMP3, IMPDH1, IMPDH2, INA, INF2, ING2, INTS1, INTS12, INTS2, INTS3, INTS4, INTS6, INTS9, IPO11, IPO4, IPO5, IPO7, IPO9, IQGAP1, IRF2BP1, IRS4, ISG20L2, ISOC1, ISY1, ITGA10, ITM2B, IVNS1ABP, JUP, KANSL3, KARS1, KAT7, KATNA1, KCMF1, KCTD3, KDM1A, KDM5D, KGD4, KHDRBS1, KHSRP, KIDINS220, KIF11, KIF14, KIF23, KIF2A, KIF2C, KIF3A, KIF4A, KIF5B, KIF7, KIFAP3, KIFC1, KIN, KLC1, KMT2A, KNOP1, KPNA1, KPNA2, KPNA3, KPNA4, KPNB1, KRI1, KRR1, KTN1, LACTB, LAMB1, LAMTOR1, LAMTOR2, LAMTOR5, LAP3, LARP1, LARP4, LARP4B, LARP7, LARS1, LAS1L, LBR, LDHA, LDHB, LENG8, LEO1, LIG3, LIMA1, LIN28B, LLGL1, LLPH, LMNA, LMNB1, LMNB2, LONP1, LRCH2, LRP1, LRPPRC, LRRC47, LRRC59, LRRC8A, LRRC8C, LRRFIP1, LRRFIP2, LRWD1, LSG1, LSM1, LSM10, LSM12, LSM14B, LSM2, LSM3, LSM4, LSM6, LSM7, LSM8, LTA4H, LTV1, LUC7L, LUC7L2, LUC7L3, LYAR, LZTR1, MACF1, MACROH2A1, MAEA, MAGEC2, MAGED1, MAGED2, MAGOHB, MAGT1, MALSU1, MAP1A, MAP3K4, MAP4, MAP4K4, MAP7, MAP7D1, MAP7D3, MAPRE1, MAPT, MARCKS, MARCKSL1, MARF1, MARK2, MARS2, MAT2A, MAT2B, MATR3, MAZ, MBD3, MCAT, MCCC1, MCCC2, MCM2, MCM3, MCM4, MCM5, MCM6, MCM7, MCMBP, MCRIP1, MCTS1, MDC1, MDH1, MDH2, MDN1, ME2, MECP2, MED1, MED10, MED12, MED14, MED15, MED16, MED17, MED20, MED22, MED23, MED24, MED25, MED27, MED29, MED31, MED4, MEN1, MEPCE, METAP2, METTL13, METTL16, METTL17, MEX3A, MFAP1, MIA3, MIB1, MICU2, MKI67, MKLN1, MKRN2, MLEC, MLLT11, MMS19, MNAT1, MOB4, MOGS, MON2, MORC2, MORF4L1, MORF4L2, MOV10, MPG, MPHOSPH10, MPHOSPH6, MRE11, MRM3, MRPL1, MRPL10, MRPL11, MRPL12, MRPL13, MRPL14, MRPL15, MRPL16, MRPL17, MRPL18, MRPL19, MRPL2, MRPL20, MRPL21, MRPL22, MRPL23, MRPL24, MRPL28, MRPL3, MRPL32, MRPL33, MRPL34, MRPL37, MRPL38, MRPL39, MRPL4, MRPL40, MRPL41, MRPL42, MRPL43, MRPL44, MRPL45, MRPL46, MRPL47, MRPL48, MRPL49, MRPL50, MRPL51, MRPL52, MRPL53, MRPL54, MRPL55, MRPL57, MRPL58, MRPL9, MRPS10, MRPS11, MRPS14, MRPS15, MRPS16, MRPS17, MRPS18A, MRPS18B, MRPS2, MRPS21, MRPS22, MRPS23, MRPS24, MRPS25, MRPS26, MRPS27, MRPS28, MRPS30, MRPS31, MRPS33, MRPS34, MRPS35, MRPS5, MRPS6, MRPS7, MRPS9, MRTO4, MSH2, MSH3, MSH6, MSI1, MSI2, MSN, MT-CO2, MTA1, MTA2, MTAP, MTCH2, MTDH, MTERF3, MTHFD1, MTHFD1L, MTHFD2, MTMR1, MTOR, MTPAP, MTPN, MTREX, MTX2, MYBBP1A, MYCBP2, MYEF2, MYH10, MYH14, MYH9, MYL6, MYO1B, MYO1C, MYO1D, MYO6, MZT2B, NAA10, NAA15, NABP2, NACA, NAE1, NAMPT, NAP1L1, NAP1L4, NAPA, NARS1, NASP, NAT10, NBAS, NBN, NCAPD2, NCAPD3, NCAPG, NCAPG2, NCAPH, NCAPH2, NCBP1, NCBP3, NCKAP1, NCOR1, NDUFA10, NDUFA12, NDUFA13, NDUFA2, NDUFA5, NDUFA7, NDUFA8, NDUFA9, NDUFAB1, NDUFAF3, NDUFAF4, NDUFB10, NDUFB5, NDUFB8, NDUFB9, NDUFC2, NDUFS1, NDUFS2, NDUFS3, NDUFS4, NDUFS6, NDUFS7, NDUFS8, NDUFV1, NDUFV2, NEFM, NEK9, NEMF, NET1, NEURL4, NFS1, NFX1, NGDN, NHERF2, NHP2, NIF3L1, NIFK, NIP7, NIPSNAP1, NKAP, NKRF, NKTR, NLE1, NME1, NME4, NMNAT1, NMT1, NOA1, NOB1, NOC2L, NOC3L, NOC4L, NOL10, NOL11, NOL9, NOLC1, NOM1, NONO, NOP14, NOP16, NOP2, NOP53, NOP56, NOP58, NOP9, NOSIP, NPEPPS, NPLOC4, NPM1, NPM3, NRDC, NRDE2, NSA2, NSD1, NSD2, NSF, NSFL1C, NSUN2, NSUN5, NT5DC2, NTPCR, NUCKS1, NUCLEOLIN, NUDC, NUDT21, NUDT5, NUFIP2, NUMA1, NUMB, NUP107, NUP133, NUP153, NUP155, NUP160, NUP188, NUP205, NUP210, NUP214, NUP37, NUP43, NUP50, NUP62, NUP85, NUP93, NUP98, NUSAP1, NVL, NXF1, OAT, OBI1, OBSL1, ODF2, OGDH, OGT, OLA1, OPA1, ORC2, ORC3, OSBP, OSBPL8, OSBPL9, OTUB1, OXA1L, P4HA1, P4HA2, P4HB, PA2G4, PABPC1, PABPC4, PABPN1, PAF1, PAFAH1B1, PAICS, PAIP1, PAIP2, PAPSS1, PARG, PARK7, PARP1, PATL1, PATZ1, PAWR, PAXBP1, PAXIP1, PBRM1, PCBP1, PCBP2, PCCB, PCM1, PCNA, PCNT, PDAP1, PDCD11, PDCD4, PDCD5, PDCD6IP, PDCL3, PDE12, PDE4DIP, PDHA1, PDHB, PDHX, PDIA3, PDIA4, PDIA6, PDK3, PDRG1, PDS5B, PEBP1, PELO, PELP1, PES1, PEX1, PEX14, PFAS, PFDN2, PFDN4, PFDN5, PFDN6, PFKL, PFKM, PFKP, PFN2, PGAM1, PGAM5, PGD, PGK1, PGM1, PGRMC1, PHAX, PHB1, PHB2, PHF10, PHF5A, PHF6, PHF8, PHGDH, PHKA1, PHKB, PI4KA, PICALM, PIGS, PIGU, PIH1D1, PIK3C2A, PIK3R4, PIN1, PINX1, PIP4K2C, PIP5K1A, PITRM1, PKM, PKN2, PLCB3, PLCG1, PLEC, PLEKHA5, PLK1, PLOD1, PLOD2, PLOD3, PLRG1, PLS3, PLXNB2, PMPCA, PMPCB, PNKP, PNN, PNO1, PNP, PNPT1, POGZ, POLA1, POLA2, POLD1, POLD3, POLDIP3, POLE, POLE2, POLE3, POLR1A, POLR1B, POLR1C, POLR1E, POLR1G, POLR2A, POLR2B, POLR2C, POLR2E, POLR2G, POLR2H, POLR2I, POLR2L, POLR3A, POLR3B, POLR3C, POLR3D, POLR3E, POLR3F, POLRMT, POP1, POP4, POP7, PPA1, PPA2, PPAT, PPFIA1, PPFIBP1, PPIA, PPIB, PPIF, PPIG, PPIH, PPIL4, PPM1G, PPP1CA, PPP1CB, PPP1CC, PPP1R10, PPP1R12A, PPP1R14B, PPP1R8, PPP2R1A, PPP2R1B, PPP2R2A, PPP4C, PPP4R1, PPP4R3A, PPP6C, PPP6R1, PPP6R2, PPP6R3, PQBP1, PRC1, PRDX1, PRDX2, PRDX3, PRDX4, PRDX6, PREB, PREPL, PRIM1, PRIM2, PRKACA, PRKAG1, PRKAR1A, PRKAR2A, PRKAR2B, PRKCI, PRKCSH, PRKDC, PRKRA, PRMT1, PRMT3, PRMT5, PRP4K, PRPF19, PRPF3, PRPF31, PRPF38A, PRPF38B, PRPF4, PRPF40A, PRPF6, PRPF8, PRPS1, PRPS1L1, PRPS2, PRPSAP1, PRPSAP2, PRR14L, PRR3, PRRC2A, PRRC2B, PRRC2C, PSAT1, PSIP1, PSMA1, PSMA2, PSMA3, PSMA4, PSMA5, PSMA6, PSMA7, PSMB1, PSMB2, PSMB3, PSMB4, PSMB5, PSMB6, PSMB7, PSMC1, PSMC2, PSMC3, PSMC4, PSMC5, PSMC6, PSMD1, PSMD11, PSMD12, PSMD13, PSMD14, PSMD2, PSMD3, PSMD4, PSMD6, PSMD7, PSMD8, PSME1, PSME2, PSME3, PSME4, PSMG1, PSPC1, PTBP1, PTBP2, PTCD1, PTCD3, PTGES3, PTMA, PUF60, PUM1, PUM3, PURA, PURB, PUS1, PWP1, PWP2, PYCR2, PYCR3, PYGB, PYGL, PYGM, PYM1, QKI, RAB10, RAB2A, RAB3GAP1, RAB3GAP2, RAB7A, RABL6, RACGAP1, RACK1, RAD21, RAD23B, RAD50, RADX, RAE1, RALA, RALGAPB, RALY, RAN, RANBP1, RANBP10, RANBP2, RANBP9, RANGAP1, RARS1, RAVER1, RBBP4, RBBP5, RBBP6, RBBP7, RBFA, RBM10, RBM12B, RBM14, RBM15, RBM17, RBM22, RBM25, RBM26, RBM27, RBM28, RBM3, RBM34, RBM39, RBM4, RBM42, RBM5, RBM6, RBM7, RBM8A, RBMS1, RBMX, RBMX2, RBX1, RC3H2, RCC1, RCC1L, RCC2, RCL1, RCN2, RCOR1, RDX, RECQL, RECQL5, REPS1, RFC1, RFC2, RFC3, RFC4, RFC5, RIF1, RIOK1, RIOK2, RIOX2, RMDN3, RMND5A, RMP64, RNF138, RNF2, RNF20, RNF40, RNMT, RNPS1, RO60, ROCK1, RPA1, RPA2, RPA3, RPAP2, RPAP3, RPF2, RPL10, RPL10A, RPL11, RPL12, RPL13, RPL13A, RPL14, RPL15, RPL17, RPL18, RPL18A, RPL19, RPL21, RPL22, RPL22L1, RPL23, RPL23A, RPL24, RPL26, RPL26L1, RPL27, RPL27A, RPL28, RPL3, RPL30, RPL31, RPL32, RPL34, RPL35, RPL36, RPL37A, RPL38, RPL4, RPL5, RPL6, RPL7, RPL7A, RPL7L1, RPL8, RPL9, RPLP0, RPLP1, RPLP2, RPN1, RPN2, RPP14, RPP25L, RPP30, RPP38, RPP40, RPRD1A, RPS11, RPS12, RPS13, RPS14, RPS15, RPS15A, RPS16, RPS17, RPS18, RPS19, RPS19BP1, RPS2, RPS20, RPS21, RPS23, RPS24, RPS25, RPS28, RPS3, RPS3A, RPS4X, RPS5, RPS6, RPS7, RPS8, RPS9, RPSA, RPUSD3, RRBP1, RRM1, RRP1, RRP12, RRP15, RRP1B, RRP7A, RRP9, RRS1, RSBN1, RSBN1L, RSL1D1, RTCA, RTCB, RTRAF, RUVBL1, RUVBL2, SACM1L, SACS, SAE1, SAFB, SAFB2, SAMD4B, SAMHD1, SAMM50, SAP130, SAP18, SAP30BP, SAR1A, SARM1, SARNP, SARS2, SART1, SART3, SBF1, SCAF11, SCAF4, SCAF8, SCFD1, SCOC, SCRIB, SDAD1, SDCBP, SDE2, SDHA, SEC13, SEC16A, SEC22B, SEC23A, SEC23IP, SEC24B, SEC24C, SEC61A1, SEC61B, SENP3, SEPHS1, SEPTIN10, SEPTIN11, SEPTIN6, SEPTIN7, SEPTIN8, SEPTIN9, SERBP1, SERPINH1, SETD1A, SETD3, SF1, SF3A1, SF3A2, SF3A3, SF3B1, SF3B2, SF3B3, SF3B4, SF3B5, SF3B6, SFPQ, SFSWAP, SFXN1, SGF29, SGPL1, SH3GL1, SHMT2, SHOC2, SHPRH, SHQ1, SIN3A, SIN3B, SINHCAF, SKIC2, SKIC3, SKIC8, SKP1, SLC16A1, SLC25A12, SLC25A13, SLC25A3, SLC25A5, SLC25A6, SLC3A2, SLC4A1AP, SLC4A7, SLC7A5, SLIRP, SLIT2, SLTM, SLX9, SMARCA1, SMARCA4, SMARCA5, SMARCAD1, SMARCB1, SMARCC1, SMARCC2, SMARCD1, SMARCD2, SMARCE1, SMC1A, SMC2, SMC3, SMC4, SMC6, SMG1, SMG6, SMG8, SMG9, SMN1, SMNDC1, SMU1, SNAPC5, SND1, SNRNP200, SNRNP40, SNRNP70, SNRPA, SNRPA1, SNRPB2, SNRPC, SNRPD1, SNRPD2, SNRPD3, SNRPE, SNRPF, SNU13, SNW1, SNX9, SON, SP3, SPAG5, SPATS2, SPATS2L, SPEN, SPICE1, SPOUT1, SPTAN1, SPTBN1, SPTBN2, SQSTM1, SRBD1, SRCAP, SREK1, SRP14, SRP19, SRP54, SRP68, SRP72, SRP9, SRPK1, SRPK2, SRPRA, SRPRB, SRRM1, SRRM2, SRRT, SRSF1, SRSF10, SRSF11, SRSF2, SRSF3, SRSF4, SRSF5, SRSF6, SRSF7, SRSF9, SSB, SSBP1, SSR1, SSR4, SSRP1, STAG2, STAU1, STAU2, STBD1, STIP1, STK24, STOM, STOML2, STRAP, STRBP, STRIP1, STRN, STRN3, STRN4, STT3A, STT3B, STUB1, STX18, SUB1, SUGP2, SUGT1, SUMO1, SUPT16H, SUPT20H, SUPT3H, SUPT5H, SUPT6H, SUPT7L, SUPV3L1, SURF4, SYF2, SYNCRIP, SYNE1, SYNE2, SZT2, TADA1, TADA2B, TADA3, TAF10, TAF15, TAF2, TAF4, TAF5L, TAF6, TAF6L, TAF8, TAGLN2, TALDO1, TARBP1, TARBP2, TARDBP, TARS1, TARS2, TARS3, TBC1D4, TBCE, TBL1XR1, TBL2, TBL3, TCAF1, TCEA1, TCEAL4, TCERG1, TCF25, TCOF1, TCP1, TDRD3, TECR, TELO2, TENT2, TERF2, TERF2IP, TEX10, TFAM, TFB1M, TFCP2, TFG, TFIP11, TFRC, TGS1, THOC1, THOC2, THOC3, THOC5, THOC6, THOC7, THRAP3, TIA1, TIAL1, TIMELESS, TIMM13, TIMM50, TIMM8B, TJP1, TJP2, TKT, TLN1, TMA16, TMED10, TMED2, TMEM43, TMOD2, TMOD3, TMPO, TNIK, TNPO1, TNRC6B, TOE1, TOM1, TOMM20, TOMM22, TOMM40, TOMM70, TOP1, TOP2A, TOP2B, TOP3B, TP53, TPI1, TPM1, TPM3, TPM4, TPP1, TPP2, TPR, TPT1, TRA2A, TRA2B, TRAP1, TRAPPC8, TRIM25, TRIM26, TRIM27, TRIM28, TRIM3, TRIP12, TRIP4, TRIR, TRMT1, TRMT10C, TRMT112, TRMT1L, TRMT2A, TRMT6, TRMT61A, TRRAP, TRUB2, TSLIG3A, TSLIG3B, TSN, TSNAX, TSPYL1, TSR1, TSSC4, TTC14, TTC27, TUBB, TUBB2A, TUBB4B, TUBB6, TUBB8, TUBGCP2, TUBGCP3, TUBGCP4, TUBGCP6, TUFM, TUT7, TWF2, TWNK, TXLNA, TXN, TXNDC5, TXNDC9, TXNL1, TXNL4A, TYW3, U2AF2, U2SURP, UBA1, UBA6, UBAP2L, UBE2A, UBE2I, UBE2L3, UBE2M, UBE2O, UBE3A, UBE3C, UBLCP1, UBP1, UBR4, UBR5, UBTF, UBXN1, UCHL1, UCHL5, UCK2, UFL1, UFM1, UGGT1, UGP2, UHRF1, UIMC1, UMPS, UNC45A, UPF1, UPF2, UPF3B, UQCRB, UQCRC1, UQCRC2, USO1, USP10, USP11, USP14, USP15, USP16, USP24, USP39, USP5, USP7, USP9X, UTP14A, UTP15, UTP18, UTP20, UTP3, UTP4, UTRN, UXT, VAC14, VAPA, VARS1, VBP1, VCL, VCP, VDAC1, VDAC2, VDAC3, VIM, VIRMA, VPS11, VPS16, VPS18, VPS26C, VPS29, VPS33A, VPS35, VPS35L, VPS51, VPS72, VRK1, VTA1, WAPL, WARS1, WASF2, WASHC4, WASHC5, WBP11, WDHD1, WDR1, WDR11, WDR12, WDR18, WDR26, WDR3, WDR33, WDR36, WDR48, WDR5, WDR6, WDR62, WDR77, WDR82, WDR91, WIZ, WRAP53, WTAP, XAB2, XPC, XPNPEP3, XPO1, XPO5, XRCC1, XRCC5, XRCC6, XRN1, XRN2, YARS1, YBX1, YBX3, YEATS2, YLPM1, YME1L1, YPEL5, YTHDC1, YTHDC2, YTHDF1, YTHDF2, YTHDF3, YWHAB, YWHAE, YWHAG, YWHAH, YWHAQ, YWHAZ, YY1, ZBTB11, ZBTB21, ZC3H11A, ZC3H14, ZC3H15, ZC3H18, ZC3H4, ZC3H7A, ZC3HAV1, ZCCHC17, ZCCHC3, ZCCHC8, ZCCHC9, ZFC3H1, ZFR, ZMYM1, ZMYM2, ZMYM3, ZMYM4, ZMYND8, ZNF207, ZNF24, ZNF281, ZNF326, ZNF346, ZNF462, ZNF512, ZNF592, ZNF598, ZNF629, ZNF638, ZNF644, ZNF687, ZNF689, ZNF768, ZNF787, ZNHIT6, ZNRD2, ZRANB2, ZW10, ZWILCH, ZZEF1

Column: 41467_2023_Article_39642.pdf-1-Unnamed_1
Genes (19): HSP90AA1, HSP90AB1, HSP90B1, HSPA12A, HSPA13, HSPA14, HSPA1B, HSPA1L, HSPA2, HSPA4, HSPA4L, HSPA5, HSPA8, HSPA9, HSPB1, HSPB8, HSPD1, HSPE1, HSPH1

Column: 41467_2023_Article_39642.pdf-7-Gene
Genes (15): PSMA1, PSMA2, PSMA3, PSMA4, PSMA5, PSMA6, PSMA7, PSMB1, PSMB2, PSMB3, PSMB4, PSMB5, PSMB6, PSMB7, PSMB9

Column: 41467_2023_Article_39642.pdf-7-Gene_1
Genes (11): PSMC1, PSMC2, PSMC4, PSMC5, PSMD2, PSMD3, PSMD4, PSMD6, PSMD7, PSMD8, PSMD9

Column: 41467_2023_Article_39642.pdf-8-Gene
Genes (16): PSMC1, PSMC2, PSMC4, PSMC5, PSMD10, PSMD11, PSMD12, PSMD13, PSMD14, PSMD2, PSMD3, PSMD4, PSMD6, PSMD7, PSMD8, PSMD9

Column: 41467_2023_Article_39642.pdf-11-non-specific
Genes (7): ACTB, NDUFA11, NDUFA13, PSMB5, PSMB6, PSMB8, PSMB9

Column: 41467_2023_Article_39642.pdf-12-Unnamed_5
Genes (5): ACTB, COX5B, HSPB1, PSMB9, UQCRC1

Column: 41467_2023_Article_39642.pdf-14-Unnamed_0
Genes (21): EEF1A1, EEF1A2, EIF1, EIF1AX, EIF1B, EIF2A, EIF2B1, EIF2B2, EIF2B3, EIF2B4, EIF2B5, EIF2S2, EIF2S3, EIF3A, EIF3B, EIF3C, EIF3D, EIF3E, EIF3F, EIF4E3, EIF5A2

Column: 41467_2023_39642_MOESM5_ESM.xlsx-Mitochondrial_fraction-Supplementary_Data_for_Supplementary_Fig_4c_d
Caption: proteins, which accumulated in the cytosol, are enriched in the aggregates of NDUFA11 KO HEK29**3**  Supplementary Data 3
Genes (944): AADAT, AARS2, AASS, ABAT, ABCB10, ABCB6, ABCB7, ABCB8, ABHD10, ABHD11, ACAA2, ACAD10, ACAD8, ACAD9, ACADL, ACADM, ACADS, ACADSB, ACADVL, ACAT1, ACO2, ACOT1, ACOT13, ACOT2, ACOT9, ACP6, ACSF2, ACSF3, ACSL1, ACSL4, ACSM3, ACSS1, ACSS3, ADAR, ADCK1, ADO, ADPRS, AFG1L, AFG3L2, AGK, AGMAT, AGPAT5, AIFM1, AK2, AK3, AK4, AKAP1, AKR1B1, AKR7A2, ALAS1, ALDH18A1, ALDH1B1, ALDH1L1, ALDH1L2, ALDH2, ALDH4A1, ALDH5A1, ALDH6A1, ALDH7A1, ALDH9A1, ALKBH1, ALKBH7, AMACR, ANGEL2, ANTKMT, APEX1, APOO, APOOL, ARG2, ARL10, ARL2, ARMC1, ARMC10, ARMCX3, ATAD1, ATAD3A, ATAD3B, ATP23, ATP5F1A, ATP5F1B, ATP5F1C, ATP5F1D, ATP5IF1, ATP5ME, ATP5MF, ATP5MG, ATP5MK, ATP5PB, ATP5PD, ATP5PF, ATP5PO, ATP7B, ATPAF1, ATPAF2, ATPSCKMT, AUH, AURKAIP1, BAD, BAK1, BAX, BBC3, BCAT2, BCKDHA, BCKDHB, BCKDK, BCL2L1, BCL2L11, BCL2L13, BCS1L, BDH1, BNIP3, BOLA1, BOLA3, BPHL, BPNT1, BRI3BP, C15orf40, C1QBP, C1orf53, C2orf69, C8orf82, CA5B, CARD19, CARS2, CBR4, CCDC127, CCDC51, CCDC90B, CDK5RAP1, CEBPZOS, CHCHD1, CHCHD10, CHCHD3, CHCHD4, CHCHD5, CHCHD6, CHCHD7, CHDH, CISD1, CISD3, CLPB, CLPP, CLPX, CLUH, CLYBL, CMC1, CMC2, CMC4, COA1, COA3, COA4, COA5, COA6, COA7, COASY, COMTD1, COQ10B, COQ3, COQ4, COQ5, COQ6, COQ7, COQ8A, COQ8B, COQ9, COX10, COX11, COX14, COX15, COX17, COX18, COX19, COX20, COX4I1, COX5A, COX5B, COX6A1, COX6B1, COX6C, COX7A2, COX7A2L, COX7B, COX7C, COX8A, COXFA4, CPOX, CPS1, CPT1A, CPT2, CRAT, CRLS1, CRYZ, CS, CTPS2, CUTA, CYB5R1, CYB5R3, CYC1, CYCS, CYP27C1, D2HGDH, DAP3, DARS2, DBT, DCXR, DDX28, DECR1, DGLUCY, DGUOK, DHFR, DHODH, DHTKD1, DHX30, DIABLO, DLAT, DLD, DLST, DMAC1, DMAC2, DMAC2L, DNAJA3, DNAJC11, DNAJC19, DNAJC30, DNLZ, DNM1L, DNMT1, DTD1, DTYMK, DUT, EARS2, ECH1, ECHS1, ECI2, ECSIT, ELAC2, ENDOG, ERAL1, ETFA, ETFB, ETFDH, ETHE1, EXD2, EXOG, FAHD1, FAHD2A, FAHD2B, FAM162A, FAM185A, FARS2, FASTKD1, FASTKD2, FASTKD3, FASTKD4, FASTKD5, FDX1, FDX2, FDXR, FECH, FH, FHIT, FIS1, FKBP8, FLAD1, FOXRED1, FPGS, FUNDC1, FUNDC2, FXN, GADD45GIP1, GATC, GATD3, GCAT, GCDH, GCSH, GDAP1, GFER, GFM1, GFM2, GHITM, GK2, GK5, GLDC, GLOD4, GLRX2, GLRX5, GLS, GLUD1, GLUD2, GOLPH3, GOT2, GPAM, GPD2, GPT2, GPX1, GPX4, GRHPR, GRPEL1, GRPEL2, GRSF1, GSR, GSTK1, GSTZ1, GTPBP10, GTPBP3, GTPBP6, GTPBP8, GUF1, GUK1, HADH, HADHA, HADHB, HAGH, HARS2, HAX1, HCCS, HDHD3, HDHD5, HEBP1, HEMK1, HIBADH, HIBCH, HIGD1A, HIGD2A, HINT2, HINT3, HK1, HMGCL, HSCB, HSD17B10, HSD17B7, HSD17B8, HSDL1, HSDL2, HSPA9, HSPD1, HSPE1, HTATIP2, HTRA2, IARS2, IBA57, IDE, IDH2, IDH3A, IDH3B, IDH3G, IFI27L2, IMMP1L, IMMT, ISCA1, ISCA2, ISCU, ISOC2, IVD, KARS1, KGD4, KIAA1191, KIF23, KLC1, KYAT1, KYAT3, L2HGDH, LACTB, LACTB2, LAP3, LARS2, LETM1, LETMD1, LIAS, LIG3, LIPT2, LMO7, LONP1, LRPPRC, LYPLA1, LYPLAL1, LYRM1, LYRM2, LYRM4, LYRM7, LYRM9, MACROD1, MALSU1, MAOA, MAOB, MARS2, MAVS, MBLAC2, MCAT, MCCC1, MCCC2, MCEE, MCL1, MCU, MCUB, MCUR1, MDH2, ME2, MECR, METAP1D, METTL15, METTL17, METTL8, MFF, MFN1, MFN2, MGARP, MGME1, MGST3, MICU1, MICU2, MIEF1, MIEF2, MIGA1, MIGA2, MIMS1, MIMS2, MIPEP, MISO1, MIX23, MLLT11, MLYCD, MMAA, MMAB, MMADHC, MMUT, MOCS1, MPC2, MPST, MPV17, MPV17L2, MRM1, MRM2, MRM3, MRPL1, MRPL10, MRPL11, MRPL12, MRPL13, MRPL14, MRPL15, MRPL16, MRPL17, MRPL18, MRPL19, MRPL2, MRPL20, MRPL21, MRPL22, MRPL23, MRPL24, MRPL27, MRPL28, MRPL3, MRPL30, MRPL32, MRPL33, MRPL34, MRPL35, MRPL36, MRPL37, MRPL38, MRPL39, MRPL4, MRPL40, MRPL41, MRPL42, MRPL43, MRPL44, MRPL45, MRPL46, MRPL47, MRPL48, MRPL49, MRPL50, MRPL51, MRPL52, MRPL53, MRPL54, MRPL55, MRPL57, MRPL58, MRPL9, MRPS10, MRPS11, MRPS12, MRPS14, MRPS15, MRPS16, MRPS18A, MRPS18B, MRPS18C, MRPS2, MRPS21, MRPS22, MRPS23, MRPS24, MRPS25, MRPS26, MRPS27, MRPS28, MRPS30, MRPS31, MRPS33, MRPS34, MRPS35, MRPS5, MRPS6, MRPS7, MRPS9, MRRF, MRS2, MSRB2, MSTO1, MT-ATP8, MT-CO1, MT-CO2, MT-CO3, MT-ND1, MT-ND2, MT-ND3, MT-ND4, MT-ND5, MT-ND6, MTCH1, MTCH2, MTERF1, MTERF2, MTERF3, MTERF4, MTFMT, MTFP1, MTFR1, MTFR1L, MTFR2, MTG1, MTG2, MTHFD1L, MTHFD2, MTHFD2L, MTIF2, MTIF3, MTNAP1, MTO1, MTPAP, MTRF1, MTRF1L, MTRFR, MTX1, MTX2, MTX3, MUL1, MYG1, MYO19, NADK2, NARS2, NAXD, NAXE, NCBP2AS2, NDUFA10, NDUFA11, NDUFA12, NDUFA13, NDUFA2, NDUFA3, NDUFA5, NDUFA6, NDUFA7, NDUFA8, NDUFA9, NDUFAB1, NDUFAF1, NDUFAF2, NDUFAF3, NDUFAF4, NDUFAF5, NDUFAF6, NDUFAF7, NDUFAF8, NDUFB1, NDUFB10, NDUFB11, NDUFB2, NDUFB3, NDUFB4, NDUFB5, NDUFB6, NDUFB7, NDUFB8, NDUFB9, NDUFC1, NDUFS1, NDUFS2, NDUFS3, NDUFS4, NDUFS5, NDUFS6, NDUFS7, NDUFS8, NDUFV1, NDUFV2, NDUFV3, NFS1, NFU1, NGRN, NIPSNAP1, NIPSNAP2, NIPSNAP3A, NIT1, NIT2, NLN, NLRX1, NME3, NME4, NME6, NNT, NOA1, NOCT, NSUN2, NSUN3, NSUN4, NT5C, NT5C3A, NT5DC2, NT5DC3, NTPCR, NUBPL, NUDT1, NUDT19, NUDT6, NUDT8, NUDT9, OAT, OCIAD1, OGDH, OGDHL, OMA1, OPA1, OPA3, OSGEPL1, OVCA2, OXA1L, OXCT1, OXLD1, OXNAD1, OXSM, PARK7, PARL, PARS2, PC, PCBD2, PCCA, PCCB, PCK2, PDE12, PDF, PDHA1, PDHB, PDHX, PDK1, PDK2, PDK3, PDP1, PDP2, PDPR, PDSS1, PDSS2, PET100, PET117, PGAM5, PGS1, PHB1, PHB2, PISD, PITRM1, PLD6, PLGRKT, PLPBP, PMAIP1, PMPCA, PMPCB, PNKD, PNPLA4, PNPLA8, PNPO, PNPT1, POLDIP2, POLG, POLG2, POLRMT, PPA2, PPDPF, PPIF, PPOX, PPTC7, PRDX3, PRDX5, PRELID1, PRELID3B, PREPL, PRORP, PRXL2B, PTCD2, PTCD3, PTGES2, PTGR3, PTPMT1, PTPN11, PTRH1, PTRH2, PTRHD1, PUS1, PUSL1, PYCR1, PYCR2, PYURF, QDPR, QRSL1, QTRT1, QTRT2, RAB24, RACGAP1, RANBP6, RARS2, RBFA, RCC1L, RDH13, REXO2, RFK, RHOT1, RHOT2, RIDA, RMDN1, RMDN2, RMDN3, RMND1, RNASEH1, ROMO1, RPIA, RPL7L1, RPP14, RPUSD3, RPUSD4, RSAD1, RTN4IP1, SAMM50, SARM1, SARS2, SCCPDH, SCO1, SCO2, SDE2, SDHA, SDHAF2, SDHAF3, SDHAF4, SDHB, SDHC, SDHD, SDR39U1, SELENOO, SERAC1, SETD9, SFXN1, SFXN2, SFXN3, SFXN4, SFXN5, SHMT2, SIRT2, SIRT3, SIRT5, SLC11A2, SLC25A1, SLC25A10, SLC25A11, SLC25A12, SLC25A13, SLC25A14, SLC25A15, SLC25A16, SLC25A19, SLC25A20, SLC25A21, SLC25A22, SLC25A23, SLC25A24, SLC25A25, SLC25A26, SLC25A28, SLC25A29, SLC25A3, SLC25A30, SLC25A32, SLC25A33, SLC25A36, SLC25A38, SLC25A39, SLC25A4, SLC25A40, SLC25A42, SLC25A44, SLC25A46, SLC25A5, SLC25A51, SLC25A52, SLC25A53, SLC25A6, SLC30A9, SLC35A4, SLIRP, SMDT1, SMIM12, SMIM20, SMIM26, SMIM8, SNAP29, SOD1, SOD2, SPATA20, SPG7, SPR, SPRYD4, SSBP1, STARD7, STOML2, STX17, SUCLA2, SUCLG1, SUCLG2, SUGCT, SUOX, SUPV3L1, SURF1, SYBU, SYNJ2BP, SYNJ2BP-COX16, TACO1, TAMM41, TARS2, TATDN1, TCHP, TDRKH, TEFM, TFAM, TFB1M, TFB2M, THEM4, THG1L, THNSL1, TIMCC, TIMM10, TIMM10B, TIMM13, TIMM17A, TIMM17B, TIMM21, TIMM22, TIMM23, TIMM29, TIMM44, TIMM50, TIMM8A, TIMM8B, TIMM9, TIMMDC1, TJP1, TK2, TMEM11, TMEM126A, TMEM126B, TMEM141, TMEM143, TMEM14C, TMEM160, TMEM177, TMEM186, TMEM223, TMEM242, TMEM256, TMEM65, TMEM70, TMLHE, TOMM20, TOMM22, TOMM34, TOMM40, TOMM40L, TOMM5, TOMM6, TOMM7, TOMM70, TOP1MT, TOP3A, TRABD, TRAP1, TRIAP1, TRIT1, TRMT1, TRMT10C, TRMT11, TRMT2B, TRMT5, TRMT61B, TRMU, TRNT1, TRUB1, TRUB2, TSFM, TSPO, TST, TTC19, TUFM, TWNK, TXN2, TXNRD2, UQCC1, UQCC2, UQCC3, UQCC4, UQCC5, UQCC6, UQCR10, UQCR11, UQCRB, UQCRC1, UQCRC2, UQCRH, UQCRQ, USP30, VARS2, VDAC1, VDAC2, VDAC3, VPS13A, VPS13D, VWA8, WARS2, XPNPEP3, YARS2, YBEY, YME1L1, YRDC, ZNF703
